Paper: PMC13562346 (part 3 of 3)
Source: Rummagene, which extracts columns of genes from supplementary tables. Genes are given as human symbols even where the study used another organism, and not in the table's order.

Column: 406_2026_2350_MOESM1_ESM.xlsx-Table_S6-Unnamed_3
Genes (2142): TRIM10, CUL9, RPL39L, BTBD17, CREB5, HSPE1, SEPTIN1, MRPS7, KLHL32, PIEZO1, PRDX5, BTN3A1, CHRM1, NES, C15orf61, TEX52, UQCC5, MAP3K13, SUGT1, ZNF774, EFEMP2, AKR7L, CARMIL1, SPATA31H1, STK31, SRCAP, TRIM54, DCP1B, FLAD1, DNAJC18, FUS, BBS12, LRRTM2, NOD1, JAKMIP2, OTOP3, ANKRD36C, PLAC8L1, TIMM29, MED20, LTO1, RBBP8NL, RPS21, AGBL5, CD300A, GALK1, TP53TG5, CYP2J2, CPVL, ABHD16A, MDFI, ABHD14B, MRPL33, RFT1, HOXA9, MLH1, PAIP2, PHF14, ATP8B2, SH2D2A, ITFG2, JPH2, SLIT3, FLOT1, C11orf86, ADIPOR2, BTN2A2, EXOSC3, SLC22A6, MRGBP, KAT8, ISG20L2, SHISA9, TUFM, SMAP2, WDR25, SENP2, CSE1L, CEBPB, QRICH2, C11orf71, PROB1, LSM14B, RAB19, OVOL1, STAC, FRS3, MRPL58, LRP5, SYS1, GCKR, ST6GALNAC2, H2BC7, HIBADH, IGIP, TNNI3K, SEPHS2, AKAP13, FOXP2, DHCR7, PRR14, BYSL, KANSL3, NEK4, MAP3K11, CLOCK, KLHL29, TRMT10B, TRAF3IP3, GPANK1, TMEM106B, KIF22, FBXO10, TMEM265, TRMT112, CHCHD1, INPP4A, AK5, SDHAF2, CAP1, SYT11, CARNS1, DUSP26, MYO15B, PPY, LY6G5B, DAGLA, TMPRSS4, UBE2E3, TMEM101, MESP1, SLC29A2, PRKCSH, CCDC86, CYB561A3, PRKCH, C6orf118, C2, KLHDC3, GADD45GIP1, VCL, POLH, MAP4K2, GET3, KHK, VWA3B, LYL1, ATXN7L3, LOC124902694, EVL, AAGAB, KCNH5, CORO2B, AGK, TCF23, AANAT, MS4A4E, ARHGAP27, DPPA4, SEPTIN3, MAD2L1BP, ZKSCAN4, NAMPT, NHERF1, GALR2, DUSP13B, LHFPL3, PGBD1, HOXA13, CCDC43, MVD, SHOC2, MOCS2, TSR1, HROB, CRTC3, PARP3, OR5A1, NUP85, SPDL1, DEGS2, SMIM36, MTX1, FEN1, ITPRID2, SFT2D1, COMTD1, C4A, AP5B1, GLMP, POLR1H, RFTN2, NMT1, CCNK, ACOT13, CIB1, GPRC5C, PRKCD, ZNF440, BLM, EFCAB10, SAMD8, HRG, YWHAE, SLC22A9, FIMP1, PLB1, RRP7A, VEGFB, ITIH3, TNNC2, JAML, TMED1, BNC1, ZNF747, EPPIN, CBX3, RNF157, GLYATL1, TASP1, METTL22, HIC1, HOXA11, H4C9, TMEM63B, PRR18, PIAS1, LY6G6D, PABPN1L, TCIRG1, GTF3C3, PKD2L2, LMAN2L, STK32A, FBXL4, FBXO16, NNMT, IRF6, SPATA2L, PCSK7, GGCT, KAT5, ISL1, GALNS, ZSCAN12, IQGAP3, RTN4RL1, CORO1B, PI3, MS4A2, SH2B1, BEGAIN, SCYL1, HPCAL4, H3C6, EFNA1, ERC1, KCNS1, ZNF503, ZNF48, SCARF1, FXYD6, PRCD, EGR1, CFAP70, CLCF1, MYBL2, KLHL7, SETD3, ERLN, NPIPB9, FUBP1, ZNF441, ST7, GNG3, TRIM49, TRIM26, DEF8, GLT8D1, MSTO1, SLC38A12, STIP1, TRIM43B, KANK2, GRHPR, FGGY, VWA5B1, ZBTB7B, OTUD3, ZNF785, CLN6, MFSD2A, MORC1, CYP2D6, CDK1, CDCA5, SPOCK1, EEF1G, TCF19, ADAM11, BEST2, NDST2, CNNM4, TDP2, RFC4, SCGB2A1, CEP164, ZSWIM4, NRM, SSR2, CCDC54, NFKBIL1, HHLA2, ZNF439, KRTAP5-7, HOOK2, ZNF513, ZNF592, FAM111A, SNX32, GLCE, RNASET2, RBM4, TRIM65, CAMK2N1, ADNP, SLC35F6, SGPP1, RTBDN, PYDC1, MYL11, C11orf24, H1-6, MAK16, BRAF, SMC3, CBFA2T3, RCE1, PLPPR2, OTOF, FAM13B, VKORC1, LRRC73, DPF2, ZKSCAN8, CCND3, GPATCH8, NAALADL1, MAP3K14, AFG2A, TBCCD1, ANXA5, ACSF3, NEXN, ZSCAN31, PROM2, POU4F3, KCNMB1, MAL, ABAT, VN1R3, CDC42BPG, ZNF442, OGFR, INTS5, GRIN2C, H3C7, SRPK2, FAM171A2, RTP4, ITGAM, TRARG1, POM121L2, SYNPO2L, STX4, PRR15, CPPED1, HLA-C, SNAPC5, MYO1C, SPINK1, C16orf54, CLIC1, RASGRP2, CD300E, MTURN, EPM2AIP1, BGLAP, SDC4, C2orf66, H3C2, GID8, GPN1, GRB2, IL17C, RPL29, CIAO1, CABLES2, PACSIN2, ADRA2B, TCF20, FURIN, HS1BP3, BTN3A2, COL22A1, ADD3, GDPD3, H1-1, APOA4, HSPA9, CORO1A, MPZL2, ZP1, TTBK1, OSBPL3, CYB5R3, ZNF878, VWA7, PPP1R18, TTLL1, ZNF892, SLC44A4, PELO, KCNK3, SPMIP4, ZNF778, PEX11A, FDPS, H2AC1, LGALS12, RELA, ANKRD11, EPOR, TUBB3, B4GALT5, SLC22A8, NDUFAF4, NFATC2IP, PCDH8, ACTR8, CFAP97D1, WFDC6, IFT172, MAZ, MRPS16, CHRNA2, APOC3, XYLB, LRRC10B, SLC28A1, SPATA32, CNNM3, KLF1, EDN2, EXO5, LCP2, TTPAL, H4C4, RNF166, SYPL1, MICOS10, PARP8, ABHD14A, DPEP1, MRS2, DPYSL2, KCNG1, ADK, TRAT1, GABBR1, SPCS1, PREX1, PPT1, ASPHD1, PELI3, NXPE4, IQCH, TEN1, DNAI2, INSRR, FAXC, OR2B6, MOCS3, PSORS1C1, SERHL2, WFDC10B, IFI44L, COX11, CDC50B, SLX1A, EVX1, PMF1, MPP2, VPS37C, VWCE, SPN, CLU, KMT5B, TLCD2, CCDC126, PTK7, PPP1CA, HNRNPUL2, MINDY4, ZSCAN9, CYSTM1, CTDSPL, HOOK1, SCAND3, ACAA1, C1orf87, ITGAD, TNKS, CCDC134, DCST1, TCERG1, KHDC4, IFI44, CCDC121, H2BC4, SCAMP3, MATN4, SLC30A3, MS4A8, MUL1, MYRF, GGA3, CAPZA2, HTR3A, RNF40, CD3E, USP28, TRIM72, TDRD10, ZZZ3, FAM43B, MAN2B1, SCN2B, NKAPL, ZSWIM3, VPS51, SLC17A9, NRIP2, NFAM1, PTCRA, GPR152, THSD7A, EMC1, CITED4, SULT1A4, SEC11A, FADD, NFKBIE, CRABP2, GIPC2, FAM89B, TRMT61B, GTF3C2, UNC50, GJC1, EML1, CDC42EP2, SGF29, CBLIF, TRIM47, NEU1, ZNF771, ARHGEF2, LAMB3, TSEN54, DCAKD, TAOK2, MZB1, HEXIM2, DOCK6, ACOT8, WDR82, TRIM43, RTL1, MRI1, PRDM7, SLC29A1, HSD11B1, MEF2D, LRMDA, MEX3A, OTUB1, DCLK3, BEST1, CAD, ZNF710, ARMC5, VARS2, CYGB, WFDC12, OR11A1, SLC25A29, AIF1, CYP46A1, CHN2, DTX4, TDRD15, AQP7B, BSCL2, ELP3, CFL1, PABPC4, POU3F3, C3orf70, BTN2A1, ATXN2L, COX6A2, DBF4B, DNAJB4, SLC23A1, NADSYN1, MAST1, CYBA, ITGA2B, SEMA3G, CWC22, HID1, CACNA1D, UBE4A, PLTP, SEC24C, FAM111B, MRPL24, ADGRF3, ZG16, H4C5, ARMC7, RBM20, B3GAT3, SAPCD1, DCDC2, H4C8, LAMTOR2, KCNIP3, GNE, YJU2B, UNC13D, ZNF563, WDR83OS, HADHB, SLC35B2, TFEB, TRIL, CAPZB, ANKRD23, H3-3B, NUDT22, SLC22A14, DNAH11, TULP3, H4C2, PDE10A, CD19, SLFNL1, ZNF768, PRPF19, TOX2, SLC16A9, CACNA1A, DNAJC9, CACNA2D4, H2BC15, C6orf47, HIRIP3, SEMA4C, COA5, GRK2, ZNF491, BRMS1, GPR137, H2BC9, IL18, GOLGA4, NPIPB11, PTS, SRSF2, HLA-F, H2AC4, ACBD4, PITPNM1, SCRN1, NT5C, CNIH2, BCL11B, NPY, HOXA3, BBS7, CXXC5, UCN, WIPF3, OBI1, SLC22A24, ZNF20, ADAM15, WBP2NL, INPP5K, ZNF395, EHBP1L1, STING1, IER3, SPNS1, RBM26, MYOZ1, HOXA4, RIMS3, ZNF823, EFTUD2, SGK2, ZSWIM1, FLRT3, HOXA10, PGA5, DLK2, HOXA2, RBM14, TMEM205, SNAI1, LARS1, FZD3, CASKIN2, ZACN, PRDM13, KIF18B, KAT6B, ETV4, NFIX, NEURL3, KRTCAP2, PLA2G2F, ATXN7L1, GCDH, TM6SF1, NUDT12, UBALD2, ZFP69B, NUDT8, ST6GALNAC5, PEX6, IL6R, PAFAH1B2, NDUFB2, ACVR2B, H3C8, PUS7, ADCK2, AQP1, DOC2A, DPYSL3, MUS81, BICRAL, SCARA5, TMEM179B, KCTD13, RAB37, CYCS, RPL13, PRSS37, CDA, DAP3, HIF1A, ASZ1, KIT, NISCH, RCCD1, MALSU1, BAG6, SFMBT1, BUD13, ZNF512, KDM3B, MS4A12, FDXR, LY6G6C, GFRA3, ARID5A, AHSG, USP33, MASP1, UNC93B1, TMEM151B, SPRY2, FRMD8, STIMATE, TMEM214, CD3G, ABCB5, SLC9A2, SLC5A2, SNAPC1, STAU1, PLA2G2C, TRPT1, FAM240B, ETV5, DHX8, KNG1, HHIPL1, NDFIP2, SHANK2, PRSS55, SELENOI, ATP5PD, A4GALT, UBE2O, METTL25B, GPLD1, TMEM165, SYT7, PIGT, ITGAL, SLCO4A1, SKOR1, SLC4A9, PTGFR, MTA2, TTC12, PPP1R11, ADGRL4, WDR73, ASB17, AKR7A2, YIPF2, NTRK1, ZNF709, RNF38, RAB38, FAU, NDUFA6, ZNF629, SLC22A10, SCGB1A1, RIMS4, H1-5, H2AC7, MATR3, TMEM106A, MIF4GD, PEX39, PPP1R3A, TCN1, FGF3, SMARCA4, H4C12, SLC16A5, EIF2B4, STARD7, TIMM22, RRP9, SRP68, GANAB, IGFBPL1, SNX15, DNAJC4, DENND2A, HDGFL3, PMM2, ARFGEF2, RAD52, FKBP14, TMEM134, NUDT6, MRPL2, MACC1, MPZL3, DOCK2, C6orf132, CKAP2, ZNF844, HNRNPA1L2, EXOC7, SERPINF1, TRIT1, RBKS, SPINK13, CTSF, POU4F1, ANXA7, SLC66A1, ESF1, SLC25A39, MOB4, PLAAT5, EXOG, PLAU, ADCYAP1R1, C3orf85, C19orf53, PINK1, ATAT1, ODAD3, SHE, EVPL, SIDT2, CGREF1, YWHAB, DPM1, FTH1, OSER1, CEP135, EXOC1, IQCF2, IQCF5, RAD9A, ELOF1, MYMX, OSBP, WFDC2, HDDC3, STX3, PAX7, ENTREP3, RIPOR2, TRIM15, H2BC10, YIPF3, CAMK2G, ITPRID1, KRTAP5-8, HOXA6, ARMH2, PBK, GTPBP2, MXI1, MPEG1, MARK2, FPGT, POLR2G, MRPL49, BOLA2B, MS4A6E, RAB25, ATG2A, C6orf62, PCIF1, MRPL38, ESCO2, C4B, PRSS51, SCN5A, RRP36, PRR30, NCR3, GRM2, TOMM34, CTSW, TMEM79, ANO1, ZDHHC24, NT5C1A, LTA, TNF, MSH4, MOG, MRPS10, IER2, EXOSC9, SCMH1, CRACD, DNAJB11, GPR151, GON4L, PCNX3, CDCA7L, CD300LD, DHPS, HHAT, ADRM1, PPP1R10, FADS6, PARP12, DHX16, PNOC, GNMT, CCN5, FAHD2A, DPM3, EXTL3, H2AC8, TIGD3, PPP6R3, TMEM186, CD2BP2, FADS2, SRD5A3, CDR2L, HIGD1B, ATP2A1, CIP2A, GDPGP1, NACC1, TTC24, HYCC1, AKR7A3, PYGM, SLC37A3, LRRFIP2, MEA1, CCND1, C5orf58, TNNC1, FADS3, SPINK6, TMEM151A, ECSIT, FAHD2B, PRSS16, POLDIP3, TTLL13, ZPR1, NCOA5, HAPLN2, CD300LF, LSM12, SLC35H1, SPTBN2, MUC21, FZD2, MPP3, VHLL, ZFPL1, OOSP1, QRFPR, MACROD1, H3C4, ZNF668, TTC9C, ZW10, NCAPH, APOA1, ZNF276, FAM135B, MFSD11, H2BC11, XPNPEP1, DSCAML1, VPS33B, SLC22A11, RABEP2, FOXM1, MYH15, VILL, SIM1, SLC25A47, ZNF334, MNT, ZNF184, JMJD6, ZNF165, ANGPTL8, COQ10B, MS4A5, PBRM1, ELMO2, SIPA1, GATA5, CCDC200, APOA5, ALPK3, GPR142, INCENP, SKAP2, SETD1A, RBPJL, YIF1A, RBM4B, SCGB3A2, DUSP29, CPNE7, SHISA8, SPDYC, CTSC, UBXN10, CDC23, SNX21, GLYCTK, MEN1, STMN4, CARM1, HSPA1B, NXPE2, NTSR1, KCNK4, DNM2, ZBTB16, MAP2K1, ZNF627, LBHD1, IL10RA, CNGA3, CCDC6, ZNF2, BCO2, STAB1, DAND5, FKBP4, COX5B, RECQL5, H1-3, CCDC85B, EIF3C, LTBP3, CUL7, SF1, NEUROD1, MGAM, FOSL1, USP49, WHR1, PLAAT4, ZCCHC7, GDF7, ACY1, ZNF335, FGF19, CATSPERH, CCDC87, SSH3, H4C1, SMG5, WDR89, LCTL, ZNF764, ANKRD39, RPA1, LMNA, GPNMB, RHOJ, RHBG, RP1L1, TRIM46, ITGAX, H2AC14, OR2B8, MS4A15, TKFC, NUGGC, ATRAID, CCDC85C, IDH2, MEIOC, ANKRD36B, SEMA4A, CDT1, MTG2, UBE2D2, PINX1, NPIPB12, LTB, UNK, DLK1, STX5, CHDH, CTPS1, DXO, EPHX2, ADAD1, WDR93, TMCO2, BHLHA9, TTLL12, DNASE2, FETUB, ZC3H18, CIB4, H2AC6, C6orf15, C11orf98, MUC22, SLC5A6, KLHL3, DDX39B, H2BC14, SUPT7L, TNPO2, PLA2G5, WNT5B, SLC25A51, UBQLN4, OCSTAMP, NPVF, PBXIP1, UBR4, GUCA1C, MAP2K5, ADAR, SIK3, RNF214, SEZ6L2, ALAS1, JPT1, MELK, TOM1L1, ESRRA, DUSP5, KLHL25, VWDE, JUNB, INSYN2B, ACOX1, SLC15A3, NGRN, MRPL11, VARS1, ELAVL3, CACNA1C, SEMG2, COQ3, ALDH3B2, RAB3IL1, TTI2, SPINK5, ZBTB12, IL2, SLC17A3, SULT1A1, NELFE, PIGK, MAPK3, NPIPB13, CRIP3, LAMA5, MS4A14, ZRANB2, HLA-B, POLR1C, DZIP3, KIF2B, H2AC11, DNTTIP1, KRTAP5-11, ITGA11, PAQR6, CDK10, RGL3, FBF1, RPS6KA2, SLC43A2, HSPA1A, LPXN, RUNDC3A, OSBPL2, PLCL1, AP3M1, C19orf38, SLC38A6, DPH1, NUP42, ANPEP, MS4A10, FOSL2, FOXJ1, R3HDML, HNRNPA2B1, GLYAT, PDCD4, WBP2, RIT1, CIMIP2C, TM7SF2, DPP3, ZSCAN26, MUC1, H1-2, ZNFX1, CERKL, SLC17A1, OR2H1, KDM7A, IQCF3, BBIP1, SH3GL3, MARS2, MPIG6B, SYT12, TRERF1, CDK2AP2, NINJ2, PABPC1L, RPL7L1, TFEC, BOLL, H2BC17, SMG6, C11orf68, PYY, POLD4, VPS9D1, RNASEH2A, GPATCH4, ZNF653, SELENOK, TICRR, SCIN, OR10V1, COL9A3, ATP5MGL, UBE2Q1, WFDC8, CACNA2D3, TP53RK, NRBP1, CTF1, GMNN, WFDC13, PLCB3, TOMM7, PHKG2, AHSP, CCT3, EMILIN1, HADHA, KRTAP5-9, MESP2, BNIP3L, UBE2C, ACY3, RAB1B, CDK3, ZNF763, MPC1, DCAF1, RIN1, PACS1, WDR81, APOB, PGA3, WFDC10A, GPX6, PRICKLE4, CKS1B, CNTF, FERMT3, STEAP1B, PNMA2, FOXI1, FGF4, SF3B2, GPHA2, TAF8, ZNF688, TJAP1, TBC1D10C, ZNRF2, ACP5, PREB, CLEC5A, UBTF, PURA, PEDS1, BCL7C, BCAS4, SRR, SNAI3, CDC25C, SLC22A25, PPP2R5D, G0S2, PRPF8, EIF1AD, SLC25A19, ITIH1, CHRNB2, PLCD3, SCUBE1, UBXN1, SPG7, TMEM219, C5orf46, BACE1, SP8, PRSS8, NME5, TRIM35, GAL, ADA, EFNA4, CALML4, DNAJC5G, ZFP69, UBD, OLFM4, TBC1D10B, LY6G5C, TMPRSS13, NEGR1, FANCL, RIPOR3, HFE, WFDC11, RNF122, KIF20A, WFDC3, WDR83, EHD1, SERTAD4, BMP8B, NPAS4, PLAAT2, ROM1, TEKT4, SFTA2, STX1B, SERINC3, DCAF10, NRXN2, FBXW9, SPIRE2, CAV2, FEM1B, IFT52, MRPS18B, XPO5, RNF39, SEMG1, SART1, FANCA, C8orf74, PLIN1, ARPIN, NOX5, H2BC5, RBM7, TUBB, SLC4A1, HBEGF, ZNF311, WARS1, HEYL, TMCO4, H3C10, WNT2, MNAT1, MIGA1, PC, ADRA2A, ST6GALNAC3, SNX17, H3C12, YY1AP1, JAZF1, ORC5, C7orf78, IFFO2, ALDH4A1, CALR, CNN1, TRA2A, TRMT1, KMT2E, TRAPPC2L, POLR1F, ALDH5A1, RNASEH2C, RPS6KB2, TOP6BL, SLC50A1, PALS2, STX10, MRPS5, MS4A4A, MSRA, DLEC1, NXPE1, SHC1, CATSPER1, TBXT, MET, RUSC1, CD34, EXOC1L, ECSCR, GAL3ST3, CEP43, FARSA, EHHADH, BAD, LLGL2, BATF2, ANP32A, LDLR, LITAFD, RABGGTB, TMEM114, KIAA0319, FITM2, OTOP2, SSBP1, AQP10, ARFGAP3, EMB, CD5, CAMK1G, SPRY1, PGAP1, SPHK1, NAGS, HCN3, POFUT4, MSH5, FIBP, ARL4D, CSKMT, TLR9, DCTPP1, DIDO1, USP54, RINT1, CFTR, EFCAB6, CDH15, MYOT, ZNF799, SYVN1, NAXE, BCKDK, DRAP1, LOC124900193, QTRT1, POLR1E, THBS3, CDSN, ATL3, LST1, KCNN3, ZNF843, FLRT1, BHLHE23, SHB, ADAMTSL3, EDNRB, FKBP2, ASTL, BOLA2, RHOD, CYP21A2, H4C11, ZNF684, H2BC3, FAM221A, KLC2, ASH1L, NMU, RSPH9, VDAC2, MS4A1, ABHD1, TBX10, PLXNA2, RNF114, COXFA4, SPATA2, BABAM2, IGF2BP3, WNT8A, DUSP2, SPATA24, RAPGEF5, IL6, CCNC, TRIM27, MYEOV, TEX54, SF3B1, OXSR1, H2BC8, CHIC2, ABCC10, PDE8A, CAPN1, PSORS1C2, SLC12A5, ACTR1B, CD6, SOST, DUSP3, SPESP1, CHMP1A, TRIM40, DNPH1, POFUT3, GPR62, TRIM31, SMNDC1, CPSF7, DCST2, ZNF391, TAGLN, ST6GAL1, SLC13A3, MS4A6A, HSD3B7, UBE2V1, PYCARD, SS18L1, NOX4, TRANK1, CCS, PRPSAP1, ZKSCAN3, MS4A3, IQCF6, DGKG, KCTD2, MAPRE3, PSMA7, GHRHR, MPV17, FXYD2, ITGA1, TCF25, AGAP5, TBX6, HOXA7, OR2J2, ANKFN1, METTL16, SLC22A31, KDM2A, PLCD1, CCDC88B, TOMM6, CD3D, LRRIQ3, IGSF21, NCAM1, FAM53C, ZNF44, TMEM182, POLA2, DPYSL5, TMPRSS5, SULT1A2, GRXCR2, CLK2, FBXL14, NDUFS8, KDR, UBR2, STXBP4, KCNK7, MRPL14, FGF2, PCBP4, TRPC3, TMEM41A, LSM2, CRK, WNK1, CDIPT, NAT9, GUCA1B, ZBTB3, MSS51, SAP30BP, CDHR3, PLA2G2D, UTP25, MRTO4, RBM27, TMEM127, OOSP4B, REXO2, SV2B, SPC24, PKLR, PAGR1, SLC22A12, ZNF646, KIF7, UNC45A, INO80E, SMAD3, DDAH2, MMD, MCHR2, GRIN2A, PATJ, PYGO2, H2BC1, KCNIP1, FMNL1, TAS1R2, ASB16, TIPIN, SLX1B, NEUROD6, H3C3, TCFL5, DDB1, MDC1, FES, BRD8, PPP2R2B, USH1G, ZSWIM8, DIO3, GTF2H4, SP4, ZNF514, OR2I1, WFDC5, TMEM216, ST6GALNAC1, RPS6KA4, IQCF1, GNL3, MICB, WDR74, PTPN1, HSPA1L, HSP90AB1, SNX10, PPM1G, USP7, GUCA1A, H1-4, TBCC, MUCL3, DPPA2, CABP4, CD300LB, TAF4, BBS1, SMDT1, CTU2, TAF6L, CAPN11, SAXO4, ABT1, MAN2A2, CRHR2, DDX27, ANKRD13D, POC1A, SIL1, MS4A18, MARCOL, SPINT3, MRPS18A, BBX, PAX5, RAMACL, SLC67A2, AHNAK, NFYC, SPATA25, RXFP4, SLC25A44, PGA4, TAX1BP1, PRELID2, RBM15B, CSNK2B, CD248, ANKRD36, SREBF2, GLYATL2, CTTN, UNC5D, PTK2B, MRPL16, KCNQ4, CST6, TMEM223, MYCL, GRM5, CLDN25, RAB3D, CTNNA1, NT5DC2, RHNO1, PLA2G2A, SPATA33, ITGB8, SMIM5, GSX2, LAT, HOXA5, TUT1, DNAH1, SCGN, BCAN, PRC1, MCAT, VPS36, LDAH, NFE2L3, CFAP119, GLYATL1B, FAM178B, CRYGS, RTN3, QPRT, NDUFAF5, SCGB1D4, GSDME, APRT, HRH3, IL17RB, HTR3B, G6PC3, PSD2, RPL4, SULT1A3, RILP, HMGN4, MANF, SOX7, RHBDF2, ZSCAN16, KIF19, DUSP7, HDAC5, BTN3A3, SYCE2, AP3S2, CTSA, ADIPOQ, ANKK1, PHETA2, TMEM178B, GPAT2, SNRNP200, PDGFRA, GSTP1, CD300C, ISM1, LIPH, MRPS33, PGC, PRRT2, TRIM38, CAV1, SEL1L2, TYR, SMIM33, TRIR, CCNA2, ZBTB5, PKIG, RCAN2, EIF4A2, TMEM258, PPP1R14B, MS4A13, IGF2BP2, PPP3CB, ANK3, C1QL1, OR2H2, TSACC, ARL2, COL9A2, PPFIA1, PPM1M, PRDX2, PATL1, HLF, SCN4B, KCNB1, C6orf136, ITGA4, CD46, FRMPD1, RUSF1, MS4A7, NAGA, SMIM45, RAD23A, IFT57, SPDYA, NRG2, SKIC2, RPL38, HTR6, LY6G6F, SEMA4B, GOLGA6L4, HOXA1, GARS1, NUPR1, H4C3, KRTCAP3, SRF, PCTP, SWSAP1, CD47, HLA-G, SYT14, RHCG, CDH4, SLC3A2, DBNDD1, ALDOA, CDH22, FADS1, SLC9A8, OXCT2, TSGA10IP, DENND11, SIX4, B4GAT1, LOC122455342, BANF1, PPP4C, C2orf92, DRD2, DCP1A, SYT16, ZFTA, HDGF, TM2D1, SLC22A13, VEGFA, TES, SLCO3A1, THSD1, CCDC159, NBL1, CCDC25, MRM3, ZNF689, POU3F2, RETNLB, SAC3D1, KRABD5, BMP8A, TMUB2, RTP1, RAD54L2, SMAD6, NDUFV1, PPIE, EML3, ZAP70, ZNF443, ABR, ITGA9, ZNF791, COX8A, MGAT5B, ZNF564, H2AC13, HNF4A, INMT, NFIA, YPEL3, MYD88, TMEM138, PPP1CB, TAS2R3, MAJIN, H2BC12, BIK, CNPY3, TAS2R4, CNMD, RAB35, ACTN3, PDCL2, TAS2R5, ZNF625, OST4, ZFP91, CFB, CD40, TEX12, RHOBTB1, FOXO6, TWF2, ATP6V1G2, ZNF322, ITGA2, CENPM, PTGER3, EFNA3, MICA, CARHSP1, ITIH4, WEE2, GRN, NAA40, GFAP, POU5F1B, PMVK, TRMT5, BAP1, SLC17A4, CENPA, SLC25A45, RNF186, ORAI3, ANKRD44, GBA1, ETF1, ZNF136, H2AC12, GDAP1L1, SMYD4, NXN, PFDN1, KCNK9, SMIM43, KRTAP5-10, ZNF69, RHOB, ZMPSTE24, PPP2R5B, MACROD2, HLA-A, DBNDD2, MGAT4A, TGFB1I1, POU5F1, SMIM35, GLOD4, LRRN4CL, MUSTN1, C1orf74, ADRA1A, CD300LG, MDFIC, DDR1, TRA2B, EHMT2, TEX264, MMP9, FNDC4, FER1L5, KLHDC7A, MEOX1, HAPSTR1, PRSS53, MAS1L, ARL4A, PRPH2, ALDH3B1, SERPINF2, CHKA, MVP, H3C1, MRLN, NMB, HSPD1, HNRNPA0, ZNF700, SLPI, AIP, ITGB4, ZNF490, TMEM132A, CATSPERZ, REEP2, SLC4A1AP, PARD6B, RCOR2, TMEM196, H2BC13, MKRN1, TKT, METTL23, VRK2, TNFRSF13C, TLCD3B, TMEM109, LRTM2, SPINDOC, CABP2, IQGAP1, H2AC16, NPIPB8, SUMO2, SCARA3, PLEKHA8, STK4, NEURL2, TTYH2, SCN10A, PNISR, USP45, FBRS, OR9A4, TMEM94, SLC17A2, MC1R, BLTP1, LENEP, YY1, ALDH1B1, TOMM5, BTN1A1, TSPAN16, PLAAT3, TMEM131, PTGIS, KLC4, PRCC, SCGB1D2, MMS22L, KCNK15, PPP2R5E, FBXL19, NXF1, PITPNA, UQCC3, ZFP57, PHF7, RLF, HEXIM1, MPPED1, ZNF433, PRSS36, PTGDR2, SH3RF2, AGBL1, ZNRD2, SCGB2A2, ZSCAN23, MXRA7, ITPRIPL1, DRC4, PRRC2A, ZWILCH, DRC1, ASRGL1, TMEM100, SLC22A7, LRFN4, SGSM2, CCHCR1, ZNF318, ANKRD18A, TSPO, H2BC6, ZNHIT2, APOM, ZSCAN2

Column: 406_2026_2350_MOESM1_ESM.xlsx-Table_S7-Unnamed_1; 406_2026_2350_MOESM1_ESM.xlsx-Table_S8-Supplementary_Table_S8_Locus_annotation_FOCUS_fine-mapping_and_colocalization_evidence_for_the_37_TWAS-prioritized_genes; 406_2026_2350_MOESM1_ESM.xlsx-Table_S9-Unnamed_8; 406_2026_2350_MOESM1_ESM.xlsx-Table_S9-Unnamed_16; 406_2026_2350_MOESM1_ESM.xlsx-Table_S9-Unnamed_24
Genes (37): LYG1, LYG2, NDST3, ANKRD36C, SCLT1, FRYL, POLDIP3, SLC10A4, KANSL3, ST13, CWC22, C4orf33, BLTP1, UNC50, STAM2, CIAO1, ARL6IP6, INPP4A, RAB27B, ITPRIPL1, TMEM127, ANKRD36, PACSIN2, CNNM4, LMAN2L, STARD7, CPS1, XPNPEP3, VRK2, JADE1, HSPE1, UBE2E3, CERKL, FAM178B, TANK, COA5, FMNL2

Column: 406_2026_2350_MOESM1_ESM.xlsx-Table_S8-Unnamed_10
Genes (11): CERKL, HSPE1, RAB27B, CPS1, TANK, UBE2E3, ARL6IP6, NDST3, BLTP1, CWC22, VRK2
